Paper: PMC13814151
Gene lists read by software from the paper's tables and supplementary files (Rummagene). Names were converted to human gene symbols, whatever the organism studied; row order is not kept.

Column: mmc2.xls-Supplemental_Table_4-Unnamed_0
Genes (111): MMP12, GDF15, ANPEP, CSTB, HMOX1, SOD1, MERTK, IDUA, REG1A, SPP1, CCL14, THPO, NRP1, IGFBP3, TFF3, CNTN1, ANG, CFHR5, PAPPA, APOM, MMP9, SFTPD, PRELP, CA5A, IGFBP1, MMP3, PON3, PGF, MMP2, FCGR2A, ACE2, KIT, CPB1, CD84, CCL3, CCL24, VASN, TREML2, COL1A1, PCOLCE, ICAM3, IL6, SPARCL1, HSPG2, BOC, KLK6, ST6GAL1, PRSS27, KITLG, CD59, F11, SERPINA7, CCL16, SORT1, LPL, CST3, CCL15, AGRP, CA3, CTSL, THBS2, CHI3L1, FCGR3B, TIMD4, DECR1, HAVCR1, CXCL16, SELE, DCN, NID1, EFEMP1, TRRAP, TNFRSF13B, CA4, TF, HBEGF, VSIG2, CHIT1, TNFRSF1B, ANGPT1, REN, FABP2, GNLY, TGM2, ANGPTL3, LYVE1, ICAM1, CNDP1, PI3, MB, TNFRSF10A, ADM, IGFBP6, AOC3, PCSK9, NCAM1, TFPI, CA1, MEPE, TNFRSF10C, F7, IL36R, SLAMF7, TNFSF13B, TCN2, UMOD, CD4, CES1, SELL, C1QTNF1, IGFBP7

Column: mmc2.xls-Supplemental_Table_6--; mmc2.xls-Supplemental_Table_7--; mmc2.xls-Supplemental_Table_8-Protein_name
Genes (21): ADM, VASN, NCAM1, MERTK, TRRAP, GDF15, UMOD, CCL16, HAVCR1, KITLG, TREML2, MMP12, TFF3, CA5A, C1QTNF1, PON3, ACE2, CTSL, REN, TF, CXCL16

Column: mmc2.xls-Supplemental_Table_8-EnsemblID
Genes (27): TREML2, IGFBP2, CST3, NPPB, HAVCR1, UMOD, MERTK, C1QTNF1, ACP5, FGF23, REN, F3, CCL16, MB, ACE2, CXCL16, VASN, PON3, TFF3, CTSL, NCAM1, ADM, KITLG, MMP12, CA5A, GDF2, GDF15

Column: mmc2.xls-Supplemental_Table_9-Unnamed_0
Genes (21): CST3, IGFBP2, KITLG, GDF2, C1QTNF1, F3, HAVCR1, NCAM1, FGF23, GDF15, REN, UMOD, CA5A, CTSL, ACP5, PON3, NPPB, MB, CXCL16, ADM, ACE2

Column: mmc2.xls-Supplemental_Table_9-Target_protein_name
Genes (18): ACE2, UMOD, PON3, TF, MB, CXCL16, GDF15, CST3, C1QTNF1, TRRAP, NCAM1, CTSL, REN, ADM, CA5A, CCL16, HAVCR1, KITLG
